Gene lists read by software from the paper's tables and supplementary files (Rummagene). Names were converted to human gene symbols, whatever the organism studied; row order is not kept.

Genes (994): AARSD1 ABHD14B ABL1 ACAA1 ACE2 ACOX1 ACVRL1 ACY1 ADA2 ADAM22 ADAM23 ADAMTS15 ADAMTS8 ADGRE2 ADGRE5 ADGRG2 ADH4 ADM AGRN AGRP AGXT AHCY AHSP AIF1 AIFM1 AK1 AKR1B1 AKT1S1 AKT3 ALCAM ALDH1A1 ALPP AMBP AMFR ANG ANGPT1 ANGPTL3 ANPEP ANXA11 ANXA3 ANXA4 AOC3 APBB1IP APEX1 APOM APP APRT ARG1 ARHGAP1 ARHGAP25 ARHGEF12 ARSA ARSB ART3 ASGR1 ATG4A ATOX1 ATP5IF1 ATXN10 AXIN1 AXL AZU1 B4GALT1 B4GAT1 BACH1 BAG6 BAIAP2 BANK1 BAX BCAM BCAN BCL2L11 BCR BID BIN2 BIRC2 BLMH BLVRB BMP6 BPIFB1 BSG BST2 BTN2A1 BTN3A2 C19orf12 C1QTNF1 C2 C4BPB CA1 CA13 CA2 CA3 CA4 CA5A CA6 CA9 CALCOCO1 CAMKK1 CANT1 CAPG CARHSP1 CASP10 CASP2 CASP3 CASP8 CBLIF CBLN4 CC2D1A CCDC80 CCL11 CCL13 CCL14 CCL15 CCL17 CCL18 CCL2 CCL22 CCL23 CCL25 CCL27 CCL28 CCL3 CCL4 CCL5 CCL7 CCL8 CCN1 CCN2 CCN3 CCN5 CCS CCT5 CD109 CD160 CD163 CD164 CD1C CD200 CD200R1 CD207 CD209 CD22 CD244 CD27 CD274 CD276 CD2AP CD300C CD300E CD300LF CD300LG CD302 CD34 CD38 CD4 CD40 CD40LG CD46 CD48 CD5 CD55 CD58 CD59 CD6 CD63 CD69 CD74 CD79B CD83 CD84 CD93 CD99 CD99L2 CDC27 CDC37 CDCP1 CDH1 CDH17 CDH2 CDH3 CDH5 CDH6 CDHR2 CDKN1A CDKN2D CDON CDSN CEACAM1 CEACAM5 CEACAM8 CEBPB CELA3A CEP20 CEP43 CEP85 CERT1 CETN2 CGREF1 CHAC2 CHGB CHI3L1 CHMP1A CHRDL1 CIAPIN1 CKAP4 CLC CLEC14A CLEC1A CLEC1B CLEC4D CLEC4G CLEC6A CLEC7A CLIP2 CLMP CLPP CLPS CLSTN2 CNDP1 CNPY4 CNST CNTN1 CNTN2 CNTN3 CNTN4 CNTN5 CNTNAP2 COL18A1 COL1A1 COL4A1 COL6A3 COLEC12 COMP COMT CORO1A COX5B CPA1 CPA2 CPB1 CPM CPPED1 CPXM1 CR2 CRACR2A CRADD CREG1 CRELD2 CRHBP CRIM1 CRIP2 CRKL CRTAM CSF1 CST3 CST6 CST7 CTF1 CTRB1 CTRC CTSC CTSD CTSF CTSO CTSV CTSZ CX3CL1 CXADR CXCL1 CXCL10 CXCL11 CXCL12 CXCL13 CXCL16 CXCL17 CXCL3 CXCL5 CXCL6 CXCL8 CXCL9 DAB2 DAG1 DAPP1 DARS1 DBI DBNL DCBLD2 DCTN1 DCTN6 DCXR DDR1 DECR1 DFFA DGKZ DIABLO DKK1 DKK3 DKK4 DLK1 DLL1 DNAJA2 DNAJB1 DNER DNMBP DNPH1 DOK2 DPP10 DPP4 DPP6 DPP7 DPY30 DRAXIN DRG2 DSC2 DSG2 DSG3 DSG4 EBAG9 EDAR EFEMP1 EFNA1 EFNA4 EGF EGFR EGLN1 EIF4B EIF4EBP1 EIF4G1 ELOA ENG ENO1 ENO2 ENPP2 ENPP7 ENTPD5 EPCAM EPHA1 EPHB4 EPHB6 EPO EPS8L2 ERBB2 ERBB3 ERBB4 ERBIN EREG ERP44 ESAM EZR F11R F2R F3 F7 F9 FABP1 FABP2 FABP4 FABP5 FABP9 FADD FAM3B FAM3C FAP FBP1 FCAR FCER2 FCGR2A FCGR2B FCRL1 FCRL2 FCRL5 FCRL6 FEN1 FETUB FGF19 FGF2 FGF21 FGFR2 FGR FHIT FIS1 FKBP1B FKBP4 FKBP5 FLI1 FLRT2 FLT1 FLT3 FLT3LG FLT4 FMNL1 FOLR1 FOLR2 FOLR3 FOXO1 FOXO3 FST FSTL3 FURIN FUS FUT8 FXN FXYD5 FYB1 GAL GALNT10 GALNT3 GAS6 GFER GFRA1 GFRA2 GFRA3 GGH GGT1 GGT5 GLB1 GLO1 GLOD4 GLRX GMPR GNLY GOLM2 GOPC GP1BA GP2 GP6 GPA33 GPC1 GPKOW GPR37 GRAP2 GRK5 GRPEL1 GSTA1 GSTA3 GUCA2A GUSB GYS1 GZMA GZMB GZMH HAGH HARS1 HAVCR1 HAVCR2 HBEGF HBQ1 HCLS1 HEXIM1 HGF HMBS HMOX2 HNMT HNRNPK HPCAL1 HPGDS HS6ST1 HSD11B1 HSPA1A HSPB1 HSPB6 HSPG2 HTRA2 HYAL1 HYOU1 ICA1 ICAM1 ICAM2 ICAM3 ICAM4 ICOSLG IDS IDUA IFNGR1 IGF2R IGFBP1 IGFBP2 IGFBP4 IGFBP6 IGFBP7 IGSF3 IGSF8 IKBKG IL10RB IL15 IL16 IL18BP IL19 IL1R1 IL1R2 IL1RN IL2RA IL36R IL4R IL5RA IL6 IL6ST IL7R IMPA1 ING1 INHBC INPP1 INPPL1 IPCEF1 IQGAP2 IRAG2 IRAK1 IRAK4 ITGA11 ITGA5 ITGA6 ITGAM ITGAV ITGB1 ITGB1BP2 ITGB2 ITGB5 ITGB6 ITGB7 ITIH3 JAM2 KAZALD1 KDR KEL KIFBP KIR2DL3 KIRREL2 KITLG KLB KLK1 KLK10 KLK11 KLK6 KLK8 KLRB1 KLRD1 KRT18 KYAT1 KYNU L1CAM LACTB2 LAG3 LAIR1 LAMA4 LAMP2 LAMP3 LAT LAT2 LAYN LBP LBR LCN2 LDLR LEP LEPR LGALS1 LGALS4 LGALS8 LGALS9 LGMN LHPP LIFR LILRA2 LILRA5 LILRB1 LILRB4 LPCAT2 LRP11 LRRC25 LRRN1 LSP1 LTA LTBP2 LTBR LXN LY6D LY9 LY96 LYN MAD1L1 MANF MANSC1 MAP2K6 MAP3K5 MAP4K5 MARCO MATN2 MAVS MAX MB MCAM MCFD2 MDK MED18 MEGF10 MEGF9 MEPE MERTK MESD MET METAP1D METAP2 MFAP5 MGLL MGMT MIA MIF MITD1 MLN MME MMP1 MMP3 MMP8 MMP9 MNDA MOG MPHOSPH8 MPI MPIG6B MPO MSLN MSR1 MSRA MSTN MVK MYO9B MYOC MZB1 MZT1 NAAA NADK NBL1 NBN NCAM1 NCAM2 NCAN NCF2 NCK2 NCR1 NCS1 NECTIN2 NECTIN4 NELL1 NELL2 NFASC NFATC1 NID1 NID2 NMNAT1 NOS1 NOS3 NOTCH1 NOTCH3 NPDC1 NPTXR NPY NRCAM NRP2 NSFL1C NT5C3A NT5E NTRK2 NTRK3 NUB1 NUCB2 NUDC NUDT2 NUDT5 OGN OLR1 OMD OSCAR OSM OXT P4HB PADI4 PAEP PAG1 PAMR1 PARK7 PARP1 PBLD PCDH1 PCDH17 PCSK9 PDCD1 PDCD1LG2 PDCD5 PDGFA PDGFB PDGFC PDGFRA PDLIM7 PEAR1 PEBP1 PECAM1 PFKFB2 PGF PGLYRP1 PI3 PIK3AP1 PIK3IP1 PILRA PILRB PKLR PLA2G10 PLA2G15 PLA2G1B PLA2G4A PLAU PLAUR PLIN1 PLIN3 PLPBP PLTP PLXNA4 PLXNB2 PLXNB3 PM20D1 PMVK PNLIPRP2 PODXL PODXL2 POLR2F PON2 PON3 PPCDC PPIB PPME1 PPP1R12A PPP1R2 PPP1R9B PPP3R1 PRCP PRDX3 PRDX5 PRDX6 PRKAB1 PRKAR1A PRKRA PROC PROK1 PRSS2 PRSS27 PRSS8 PRTFDC1 PRTN3 PSIP1 PSMD9 PSME1 PSME2 PSMG3 PSRC1 PTGDS PTPN1 PTPN6 PTPRF PTPRM PTPRN2 PTPRS PTS PVALB PVR PXN QDPR QPCT RAB37 RAB6A RABEPK RABGAP1L RAD23B RARRES2 RASSF2 RBKS RBP2 RBP5 REG1A REG1B REG3A REG4 RELT RET RETN RGMA RGMB RHOC RIGI RILP RNASE3 RNASET2 RNF41 ROBO1 ROBO2 ROR1 RRM2B RSPO1 RSPO3 RTBDN RWDD1 S100A11 S100A12 S100A4 S100P SAMD9L SCAMP3 SCARA5 SCARB2 SCARF1 SCARF2 SCG2 SCG3 SCLY SCRN1 SDC1 SDC4 SELE SELP SEMA3F SEMA4D SEMA7A SEPTIN9 SERPINB1 SERPINB6 SERPINB8 SERPINB9 SERPINE1 SESTD1 SETMAR SEZ6L SEZ6L2 SF3B4 SFRP1 SFTPA2 SFTPD SH2B3 SHMT1 SIAE SIGLEC1 SIGLEC7 SIRPB1 SIRT2 SKAP2 SLAMF7 SLC27A4 SMAD1 SMARCA2 SMOC1 SMOC2 SMPD1 SMPDL3A SNAP23 SNAP29 SNCG SNX9 SOD1 SOD2 SORD SORT1 SOST SPARC SPINK1 SPINK4 SPINK5 SPINT1 SPINT2 SPON1 SPON2 SPP1 SPRY2 SRC SRP14 SRPK2 SSC4D SSC5D ST6GAL1 STAMBP STAT5B STC1 STIP1 STK11 STK24 STK4 STX4 STX8 SUGT1 SULT1A1 SULT2A1 SUMF2 SUSD1 SUSD2 TACC3 TAFA5 TANK TARBP2 TBC1D17 TBC1D23 TBC1D5 TBCB TBCC TBL1X TCL1A TDRKH TEK TFF1 TFF2 TFF3 TFPI TFPI2 TFRC TGFA TGFB1 TGFBI TGFBR2 TGFBR3 TGM2 THBD THBS2 THBS4 THOP1 THPO THY1 TIA1 TIE1 TIMD4 TIMP1 TIMP3 TINAGL1 TJAP1 TMPRSS15 TMPRSS5 TMSB10 TNC TNF TNFRSF10A TNFRSF10B TNFRSF10C TNFRSF11A TNFRSF11B TNFRSF12A TNFRSF13B TNFRSF13C TNFRSF14 TNFRSF19 TNFRSF1A TNFRSF1B TNFRSF21 TNFRSF4 TNFRSF8 TNFRSF9 TNFSF10 TNFSF11 TNFSF12 TNFSF13 TNFSF13B TNFSF14 TPMT TPP1 TRAF2 TREM2 TREML2 TRIAP1 TRIM5 TST TXLNA TXNDC15 TXNDC5 TXNRD1 TYMP TYRO3 UBAC1 ULBP2 UMOD USO1 USP8 UXS1 VASH1 VASN VCAM1 VEGFA VEGFC VNN2 VPS37A VPS53 VSIR VTA1 VWA1 VWC2 VWF WARS1 WASF1 WFDC12 WWP2 YES1 YTHDF3 ZBTB16
Column: sj-xlsx-5-imr-10.1177_03000605261488089.xlsx-Sheet1-Supplementary_Table_5_Mendelian_randomization_analysis_of_circulating_proteins_with_LUAD_in_discovery_cohort

Genes (63): ADAM23 AMBP BCAN BSG BTN2A1 BTN3A2 C2 CASP10 CCL15 CD1C CD34 CD58 CD74 CD79B CDH2 CDSN CLEC14A CTSO CX3CL1 DDR1 EPHB4 ESAM F3 FAP GOLM2 GP2 GZMH HNMT ICAM3 IFNGR1 IGF2R IL15 IL18BP ITGB1 ITIH3 KIRREL2 L1CAM LIFR LTBR NECTIN2 PAMR1 PECAM1 PLA2G15 PRSS27 RNASET2 ROBO1 SESTD1 SEZ6L2 SFTPD SPINT1 ST6GAL1 TFPI TGFBR2 TGM2 TMPRSS15 TNFRSF14 TNFRSF1A TNFRSF1B TNFRSF21 TNFRSF4 TNFRSF9 TNFSF13B WWP2
Column: sj-xlsx-6-imr-10.1177_03000605261488089.xlsx-Sheet1-Supplementary_Table_6_Mendelian_randomization_analysis_of_circulating_proteins_with_LUAD_in_validation_cohort

Genes (21): ADAM23 BTN3A2 CCL15 CTSO F3 IL15 ITGB1 LTBR MICA MICB NECTIN2 PAMR1 PLA2G15 RNASET2 SESTD1 SFTPD ST6GAL1 TFPI TGM2 TNFRSF4 WWP2
Column: sj-xlsx-7-imr-10.1177_03000605261488089.xlsx-Sheet1-Supplementary_Table_7_Mendelian_randomization_analysis_of_genes_in_lung_tissues_with_LUAD_in_validation_cohort

Paper: PMC13735068
